Gene lists read by software from the paper's tables and supplementary files (Rummagene). Names were converted to human gene symbols, whatever the organism studied; row order is not kept.

Genes (173): ACBD3 ACOT7 ACSL1 ADH5 ADIPOR1 ADK AHCY AIDA AIMP1 APEH APOA1 ARL2 ARPC3 ARPC5 ASAP2 ASPH ATP5MG C12orf57 CADM4 CBR1 CD2AP CDC42EP4 CDS2 CHMP5 CHP1 CIAO2A CLCN3 CLINT1 CNNM4 CNOT7 CNOT8 COG3 CPSF1 CUL5 CYB5A CYCS DAPK3 DCK DCPH1 DDOST DDR1 DDX3X DDX46 DDX6 DERA DNM1L DPH2 DTNB ECH1 ECPAS EEA1 EIF1B EIF3M ELP1 EMC8 EPHB3 EPHB4 ERAP1 EVA1B EXOC3 FIBP FKBP2 G3BP1 GALK1 GID8 GMFB GRB2 GRK5 GSTP1 GYS1 HADHA HEBP1 HLA-C HLA-F HNRNPD HNRNPF HNRNPR HPRT1 IFT25 IGBP1 IGFBP3 ITCH ITPA KCNN4 KLC4 KYAT3 LDHB LMBRD1 LRRC1 LTN1 MAGOHB MAL2 MAT2B MATN2 MSTO1 MYADM NAA50 NCK2 NHS NIT2 NT5C3A NUDT3 NUP43 NUP85 OCLN OSTF1 P2RX4 PAF1 PAK4 PARD3 PDCD5 PDCD6 PEG10 PICK1 PIN1 PLAUR POSTN POTEJ PPP5C PPT1 PRAF2 PRDX5 PSMG1 PTTG1 PURA RAB17 RAB3D RAB43 RAB9A RAP1A RAP1GDS1 RBBP7 RBM8A RHOC RO60 RP2 RPL14 RSU1 RTKN SBF1 SCRN1 SCYL1 SEC13 SF3A3 SFRP1 SLC1A3 SPCS2 SRC SRSF2 STAP2 STRA6 STX7 SYNE2 SYT7 TJP2 TKFC TLN2 TMC6 TMED2 TMED9 TOMM22 TOMM40 TWF2 UAP1 UBE2K UBTD2 UCHL5 UMPS UQCRC1 VPS45 VPS4B VTA1 XPO5
Column: JEV2-10-e12087-s004.xlsx-Supp-Table3-Unnamed_1
Caption: were common in all the replicates of SG1 and 1400 in the replicates of SG**2**  Supplementary information  Click here for additional data file

Genes (15): ACOT2 ANKS1B BCAR1 CDC42EP4 CNOT8 CYP1B1 DAPK3 DPH2 MSTO1 PAGR1 PICK1 PLEKHA6 SMIM7 VOPP1 WNT4
Column: JEV2-10-e12087-s001.xlsx-Supp-Table2-Unnamed_1
Caption: with our data set (Supplementary Figure 4a). Considering both comparisons, a new set of **3**  Supplementary information  Click here for additional data file

Genes (73): ACTN1 ADAM17 ANXA1 ANXA2 ANXA5 ARF3 ARPC1B BLVRB BRK1 CALML5 CALR CAPZB CD58 CD59 CIAPIN1 CIB1 CKMT1A CNP COL18A1 CPOX CTNNB1 DENR DHCR7 DNAJA2 EIF4A1 ESYT2 ETHE1 GALE GNAI2 GNAI3 GNAQ GNAS GNB1 GSS HEBP2 HINT1 IDH1 IPO9 ISYNA1 MLEC MYO1D NAPA NIBAN1 NME1 PAFAH1B1 PEPD PFN1 PPAT PPIA PRDX2 RALB RBBP9 RHOA RNH1 RPN2 RRM2 S100A11 S100A14 S100A16 S100A6 S100A8 SCARB2 SLC30A1 SLC6A9 SSR4 SUSD2 TM4SF1 TM9SF2 TPM3 VDAC1 YES1 YWHAB YWHAQ
Column: JEV2-10-e12087-s003.xlsx-Supp-Table4-Unnamed_1
Caption: in the abundance of the 1400 proteins shared by SG1 and SG2 (FDR < .0**5**)  Supplementary information  Click here for additional data file

Genes (75): A2M ACLY AFP APP ARRDC1 BRD9 C3 C4A C8B C9 CEP55 CLU COG1 COPA DHX15 DNAJC5 EEF1E1 EIF3A EIF3H EPRS1 FBLN1 FGB FN1 GPC1 H2AX H3C1 IGF2R ITIH2 KRT1 KRT10 LAMA4 LAMB1 LAMC1 LGALS3BP LOXL2 LTBP3 LTF MTREX NARS1 NUCLEOLIN PANX2 PARP1 PLOD1 PPP2R1B PPP4C PSMC1 PSMC2 PSMC4 PXDN RAC1 RANBP2 RELL1 ROCK2 RPL13 RPL17 RPL26 RTN4 SERBP1 SERPINC1 SF3B2 SMC1A SNRNP70 SORL1 SRI SRP9 TGFB2 THBS4 THOC6 TNC USP19 VCP VTCN1 VWF WASF2 XPO1
Column: JEV2-10-e12087-s003.xlsx-Supp-Table5-Unnamed_1
Caption: in the abundance of the 1400 proteins shared by SG1 and SG2 (FDR < .0**5**)  Supplementary information  Click here for additional data file

Paper: PMC8077108
